Paper: PMC151794
Gene lists read by software from the paper's tables and supplementary files (Rummagene). Names were converted to human gene symbols, whatever the organism studied; row order is not kept.

Column: 1477-7827-1-22.nxml--Primer
Caption: semiquantitative evaluation of the results. For this purpose several tests were carried out with **2**  PCR scheduleAroARIGF-IIGF-IIIGF-IRRed 1Red 2IGFBP1IGFBP2IGFBP3IGFBP4IGFBP5
Genes (8): AR IGF1 IGF2 IGFBP1 IGFBP2 IGFBP3 IGFBP4 IGFBP5
